Gene lists read by software from the paper's tables and supplementary files (Rummagene). Names were converted to human gene symbols, whatever the organism studied; row order is not kept.

Genes (20): AKT1, APC, ARID2, ATM, BRAF, CDH1, CDKN2A, CTNNB1, FBXW7, GNAS, KIT, KRAS, MET, MYC, NRAS, PIK3CA, SMAD2, SMAD4, STK11, TP53
Column: 41416_2020_1015_MOESM1_ESM.docx-2-Gene
Caption: unique clinical attributes that are distinct from colorectal cancer (CRC) (see Data Supplement Table **S1**)  Supplement

Genes (10): APC, ATM, BRAF, FBXW7, GNAS, KIT, MET, PIK3CA, SMAD4, TP53
Column: 41416_2020_1015_MOESM1_ESM.docx-3-Grade
Caption: unique clinical attributes that are distinct from colorectal cancer (CRC) (see Data Supplement Table **S1**)  Supplement

Genes (5): APC, GNAS, PIK3CA, SMAD4, TP53
Column: 41416_2020_1015_MOESM1_ESM.docx-4-Gene; 41416_2020_1015_MOESM1_ESM.docx-5-Gene
Caption: unique clinical attributes that are distinct from colorectal cancer (CRC) (see Data Supplement Table **S1**)  Supplement

Paper: PMC7553941
